Paper: PMC12302244
Source: Rummagene, which extracts columns of genes from supplementary tables. Genes are given as human symbols even where the study used another organism, and not in the table's order.

Column: mmc1.pdf-0-CD44
Genes (10): AFP, HNF4A, PROM1, FOXA3, FOXA1, FOXA2, SMAD3, FOXF1, NPNT, CDX2

Column: mmc1.pdf-0-PDX1
Genes (6): GCG, CPA1, NKX6-1, ARX, INS, PTF1A

Column: mmc1.pdf-0-Unnamed_0
Genes (8): NEUROG3, PDX1, INS, GCG, PTF1A, NKX6-1, ARX, CPA1

Column: mmc3.xlsx-Table_S2B-Table_S2B_The_log2_FKPM_1_values_of_specific_genes_Related_to_Figure_1_and_S1
Genes (21): FOXA3, AFP, ARX, FOXF1, PDX1, CPA1, MYC, CDX2, NEUROG3, GCG, TFAP2A, SMAD3, FOXA2, PROM1, NKX6-1, CD44, HNF4A, INS, NPNT, PTF1A, FOXA1

Column: mmc4.xlsx-Table_S3-Table_S3_The_gene_list_with_similar_expression_patterns_to_HNF4A_and_FOXA1_Related_to_Figure_1
Genes (226): CCSER1, CATSPERG, CREB3L3, KRABD4, GSTA2, ACYP2, SELL, HPD, TPD52L1, TMEM80, ALDH5A1, CCDC7, CIB1, CPN1, PRKN, SERPINF2, IZUMO4, TMEM192, APOB, B2M, STRA6, RASD1, GALNT6, KLHL6, CDK5RAP3, REEP6, DCUN1D3, LYG1, S100A14, PIWIL4, ZNF230, SIAE, RBM18, CD93, RBP4, HEY1, OSR1, CNKSR3, FAM174A, PRRX1, WNT4, TMEM79, RIT1, PCSK1N, PNPO, EPAS1, CATSPER2, RSRP1, EPHX2, ASIP, TCEA3, ELAPOR1, ADH4, APOA5, DTX4, RHOU, SNAP25, TACSTD2, WNT5B, CSF1, PLA2R1, SCX, SLC51B, GSN, F2RL1, TSPAN13, RNF128, HAL, ADHFE1, ASGR1, PIGH, MEIS1, SYTL5, TMEM51, RGN, TRIM38, HKDC1, A1CF, CTSL, ANKS1A, F2, TLCD4, SLC22A5, TMEM37, CAMK2A, LGALS3, ERBB3, FAM151A, TPM1, AK4, DYNLT3, NAT9, HAND1, LRP2, F7, NUCB2, EPDR1, RNF180, AQP3, ALDH18A1, ALDH1A1, TMEM170B, CEP290, PRR15, GSDME, MPP3, SPINT1, ABCA12, TMEM40, DPF3, SLC10A1, ETFRF1, SLC22A4, SLC25A45, HLF, LIMCH1, SLC39A5, ANPEP, EPCAM, MICALL2, PHKA2, TFAP2A, ITPKA, HOXA13, PMP22, KYNU, GPR85, CCNI2, C11orf24, DDC, ATP6V1F, MPST, PDE8A, KBTBD11, OAT, MYO5B, OIT3, CPM, SPTLC3, KLHL31, RASSF6, CST3, ARL6IP5, ASPH, OSR2, LGALS2, UFM1, CHSY3, PIGZ, IFNAR1, FGG, MUC20, ENTPD8, ST3GAL6, HNF4A, ABHD15, ISL1, DEPP1, NECTIN4, CMPK2, RAP2C, FOXA1, DOK6, TTR, TRPV2, URGCP, SLC22A23, SIRT4, AGT, RNF207, NINJ1, UPB1, FMO4, PHKA1, STKLD1, SLC44A4, SOWAHA, GABARAPL2, LEF1, APBB1, BCO1, MTFR1L, TOR1AIP1, PGCKA1, NTF3, KCNJ13, FMO5, TEX29, CMPK1, GATA5, ENPP7, RBCK1, TMC4, P3H1, CEACAM19, TSPAN15, FRK, CLDN3, CASS4, VIL1, G0S2, FCRLB, SLCO2B1, DPEP1, PDGFRA, FMO1, ACSL5, MYO9A, ATP7A, PARP10, HPN, CCR1, IAH1, TVP23B, CDC42EP2, CAB39L, NAALAD2, PITX1, GJB1, SLC6A4, FAM9C, C11orf96, DHRS7, PDE11A, MNMIP1, FGA
